Source: Rummagene, which extracts columns of genes from supplementary tables. Genes are given as human symbols even where the study used another organism, and not in the table's order.

Genes (298): ABCF2, ACAD9, ACOT9, ACP1, ACTR10, ADPRS, AGO1, AIDA, AIP, AK3, ALDH3A2, ALG5, ANKFY1, ANKH, AP3M1, APOL2, APPL1, ARFGEF2, ARHGAP17, ARHGEF7, ARIH1, ARMCX3, ASAP1, ATG4B, ATP11C, ATP5MJ, ATP6V1D, B2M, BIN1, BZW2, CALML5, CAP2, CARHSP1, CCDC80, CCDC93, CDC42BPB, CDC42EP3, CDH2, CHMP3, CHMP5, CHORDC1, CHTOP, CISD2, CLPP, COMMD3, COMP, COPS3, COPS7B, COPZ2, COQ9, CORO2B, CRYL1, CSNK2A2, CTSZ, CUL1, DCD, DCTN4, DDR2, DERA, DHCR7, DHRS7, DIP2B, DIP2C, DIS3, DNAJB2, DNAJB4, DNAJC5, DNPEP, DRG1, DSG1, DYNC1LI1, DYNLL2, EFHD2, EHD3, EIF2B4, EIF3K, EIF3L, ELOB, EMC3, ENPP1, ENY2, EPDR1, EPS15L1, ERC1, EXOC6B, EXOC7, FADS3, FARSA, FKBP7, GBA1, GGCT, GLS, GMPPB, GMPR2, GNPDA2, GOLPH3, GOLT1B, GOSR1, GRIPAP1, GSN, GSTK1, GSTZ1, H2AZ2, HBS1L, HEBP2, HECTD1, HERC4, HIGD1A, HLA-C, HNRNPAB, HSPB7, HSPBP1, HTRA1, IGF2BP1, IGFBP5, IKBKG, ITGB3, KRT6A, LAMTOR1, LAMTOR2, LAMTOR3, LAS1L, LCMT1, LIMCH1, LIMS2, LMO7, LNPEP, LOXL2, LSM2, LSM4, LUC7L2, LUC7L3, LYPLAL1, MACROH2A2, MAGED2, MAN2B2, MAP7D1, MAT2B, MCTS1, MEMO1, MRPL15, MRPL16, MRPL45, MRPS23, MRTO4, MTCH1, MTHFD1L, MYH13, MYH2, MYO5A, NACA, NAGK, NDUFA12, NDUFA2, NDUFAF4, NDUFB9, NEB, NENF, NOC2L, NOP16, NOTCH3, NPLOC4, NRBP1, NUBP2, NUDC, NUDT5, NXF1, OSBPL3, PARP4, PDGFRA, PDP1, PEF1, PFDN2, PGAM5, PLAA, PMPCA, POFUT2, POLDIP2, PON2, POSTN, PPIL1, PPME1, PPP1R12A, PPP6R1, PRELP, PRKAB1, PRSS23, PSMB8, PSME2, PTER, PTRH2, PTX3, PUF60, PXDN, PYCARD, QARS1, RAB18, RAB22A, RAB8A, RABGAP1, RALY, RAP2C, RBM25, RBM8A, RBMS1, RCC2, RELA, RETREG3, REXO2, RHOB, RNF14, RPLP1, RRAS2, RSL1D1, RTRAF, RUVBL2, S100A9, SAE1, SAMHD1, SAMM50, SAR1B, SBDS, SDCBP, SEC23IP, SEL1L, SEPTIN10, SERPINB1, SERPINE1, SERPINE2, SF3B6, SH3BP4, SH3GL1, SHOC2, SLC12A4, SLC25A13, SLC2A1, SLC4A7, SMC3, SNAPIN, SNRPN, SNX12, SPARC, SPCS1, SRPRB, SRRM2, SRSF10, SSRP1, STING1, STK38L, STK39, STUB1, STX8, SUCLA2, SUCLG1, SUGT1, SUN2, SUPT16H, SWAP70, TAX1BP3, TBK1, TBL2, TCAF1, TCOF1, TECR, TGFBI, THRAP3, TIMM50, TMCO1, TMED3, TMED5, TMED7, TMEM119, TMOD3, TMX2, TNS3, TOM1L2, TP53I3, TRA2A, TRMT112, U2AF2, UBA2, UBP1, UBQLN1, UBQLN2, UBR4, UPF1, UQCR10, USP15, VAPB, VCAM1, VCAN, VPS18, VPS28, VPS29, VTI1B, WASF2, XPO7, ZNF207
Column: Table1.XLSX-Supp_Table_3-Unnamed_1
Caption: Click here for additional data file

Genes (500): A2M, AARS1, ABCC3, ACLY, ACTB, ACTC1, ACTN1, ACTN4, ACTR2, ACTR3, ADH5, ADSL, AHCY, AHNAK, ALB, ALCAM, ALDH2, ALDOA, ALDOC, ANGPTL4, ANKFY1, ANPEP, ANXA1, ANXA11, ANXA2, ANXA4, ANXA5, ANXA6, AP2A2, APMAP, APOB, APOC3, ARF1, ARF4, ARHGDIA, ARL8B, ARPC2, ARPC3, ARPC4, ASPH, ATIC, ATL3, ATP1A1, ATP1B3, ATP2B4, ATP5F1A, ATP5F1B, ATRN, B2M, BASP1, BGN, BLMH, BSG, BST1, C1R, C1S, C3, C6, CACNA2D1, CALD1, CALML5, CALR, CAND1, CANX, CAP1, CAPN2, CAPRIN1, CAPZA1, CAPZA2, CASP14, CAT, CAVIN1, CCDC47, CCDC80, CCT2, CCT3, CCT4, CCT5, CCT7, CD44, CD59, CD81, CDC42, CEMIP, CENPF, CFL1, CKAP4, CKB, CLIC1, CLIC4, CLTC, CLU, COL12A1, COL1A1, COL1A2, COL3A1, COL4A1, COL5A1, COL5A2, COL6A1, COL6A2, COL6A3, COL8A1, COMT, COPA, COPB2, CORO1B, CORO1C, CPNE3, CRYAB, CSDE1, CSE1L, CSRP1, CTSD, CYB5R3, DBNL, DCD, DCN, DDOST, DNAJC13, DPYSL2, DSC1, DSG1, DSP, DSTN, DYNC1H1, EDIL3, EEF1A1, EEF1G, EEF2, EFEMP1, EHD1, EHD2, EIF2S1, EIF2S3, EIF4A1, EIF5A, EMILIN1, ENG, ENO1, ENPP1, EPB41L2, EPHX1, EPPK1, EPRS1, EXOC2, EZR, FAP, FASN, FBLN1, FBN1, FERMT2, FH, FHL1, FHL2, FLNA, FLNB, FLNC, FLOT1, FLOT2, FN1, FSCN1, G6PD, GANAB, GAPDH, GARS1, GBE1, GDI1, GDI2, GFPT1, GJA1, GLIPR2, GNAI2, GNAS, GNB1, GNB2, GNG12, GOPC, GOT2, GPC6, GPI, GSN, GSR, GSTM2, GSTP1, H1-10, H2AC20, H2AC6, H2BC21, H3C15, H4C1, HADHA, HAPLN1, HBA2, HBB, HLA-A, HMGB1, HNRNPA2B1, HNRNPF, HNRNPU, HNRNPUL1, HNRNPUL2, HP, HPX, HRNR, HSD17B12, HSD17B4, HSP90AA1, HSP90AB1, HSP90B1, HSPA1B, HSPA4, HSPA5, HSPA8, HSPA9, HSPB1, HSPD1, HSPG2, HTRA1, HYOU1, IGFBP2, IGFBP3, IGFBP4, IGFBP5, IGFBP7, ILK, IMMT, INF2, IPO5, IQGAP1, ITGA11, ITGA2, ITGA3, ITGAV, ITGB1, ITGB5, JCHAIN, KARS1, KCTD12, KIF5B, KPNB1, KPRP, KRT1, KRT10, KRT14, KRT17, KRT18, KRT2, KRT4, KRT5, KRT6A, KRT7, KRT78, KRT8, KRT9, LAMC1, LAP3, LDHA, LDHB, LETM1, LGALS1, LGALS3BP, LIMA1, LMNA, LMNB2, LONP1, LOX, LOXL2, LRP1, LTBP2, LUM, MACF1, MAP1B, MAP4K4, MAPK1, MDH1, MDH2, MFGE8, MMP2, MSN, MVP, MYADM, MYH14, MYH4, MYH9, MYL12B, MYL6, MYO18B, MYO1B, MYO1C, MYO5C, MYOD1, MYOF, NAA15, NAGLU, NAPA, NCKAP1, NCSTN, NDRG1, NIBAN2, NME2, NPEPPS, NPM1, NPTN, NQO1, NRAS, NRP1, NT5E, NUCB1, P4HA2, P4HB, PAFAH1B1, PARK7, PC, PCID2, PCOLCE, PCYOX1, PCYT1A, PDCD6IP, PDGFRB, PDIA3, PDIA4, PDLIM4, PFKP, PFN1, PGAM1, PGD, PGK1, PGM1, PITRM1, PKM, PLEC, PLOD1, PLOD2, PLS3, PON1, POSTN, PPIA, PPP2R1A, PPP3CA, PRDX1, PRDX2, PRDX5, PRDX6, PRKDC, PRSS23, PSAT1, PSMA1, PSMA6, PSMA7, PSMC1, PTX3, PXDN, PYGB, PYGL, QSOX1, RAB10, RAB11B, RAB14, RAB1A, RAB1B, RAB23, RAB2A, RAB5C, RAB6A, RAB7A, RAB8A, RAC1, RAD23B, RAP1B, RBP4, RCN3, RFTN1, RHOC, RNH1, RPL13A, RPL17, RPL18A, RPL22, RPL28, RPL29, RPL3, RPLP0, RPN1, RPN2, RPS10, RPS15A, RPS16, RPS2, RPS20, RPS27A, RPS3A, RPS5, RPS7, RPSA, RRAS, RRBP1, RTCB, RTN3, RTN4, S100A10, S100A6, S100A9, SAR1A, SARM1, SARS1, SCARB2, SDC2, SDCBP, SEC13, SEC24A, SEC24C, SEPTIN2, SEPTIN7, SERPINB12, SERPINE1, SERPINE2, SERPINH1, SF1, SF3B1, SGCD, SH3BGRL3, SH3KBP1, SHMT2, SLC16A1, SLC1A4, SLC1A5, SLC25A3, SLC25A5, SLC25A6, SLC2A1, SLC3A2, SLC44A2, SLC7A5, SOD2, SORBS2, SPARC, SPTAN1, SPTBN1, SSB, SSC5D, STAT2, STOM, STOML2, SYNCRIP, TAGLN, TAGLN2, TCP1, TES, TF, TFPI2, TFRC, TGFBI, TGM2, THBS1, THBS2, THY1, TIMP1, TIMP3, TIPRL, TLN1, TMED10, TMED9, TMSB4X, TNC, TNFAIP6, TNS1, TPI1, TPM1, TPM3, TPM4, TRIM16, TRIM23, TSNAX, TTN, TUBA1B, TUBB, TUBB2A, TUBB4B, TUBB8, TXN, TXNRD1, UBA1, UCHL1, UGDH, UGGT1, UPF1, VASP, VAT1, VCAN, VCL, VCP, VDAC1, VDAC2, VIM, VNN2, WDR1, XPO1, YWHAE, YWHAZ
Column: Table1.XLSX-Supp_Table_5-Unnamed_1
Caption: Click here for additional data file

Paper: PMC8882622
